Gene lists read by software from the paper's tables and supplementary files (Rummagene). Names were converted to human gene symbols, whatever the organism studied; row order is not kept.

Genes (8): ANGPT2, ANLN, HSPD1, HSPH1, RAD50, RAMP2, SOSTDC1, TTN
Column: fphys-12-694702.nxml--Genes
Caption: the hub proteins, which could serve as biomarkers and drug targets in PAH. Besides, **Table 3**  Summary of hub proteins identified from protein–protein interactions analysis of encoded differentially expressed genes in PAH diseaseHSP90AA1ANGPT2HSPD1HSPH1TTNSPP1SMC4EEA1DKC1

Genes (9): ANGPT2, DKC1, EEA1, HSP90AA1, HSPD1, HSPH1, SMC4, SPP1, TTN
Column: fphys-12-694702.nxml--Symbol

Paper: PMC8346036
